Paper: PMC8934478
Gene lists read by software from the paper's tables and supplementary files (Rummagene). Names were converted to human gene symbols, whatever the organism studied; row order is not kept.

Column: 12964_2022_Article_834.nxml--1
Caption: Firstly, we used PCR array for the human ubiquitination pathway (genes layout in Table **1**)  PCR array genes layoutCUL2FBXW10NEDD8TMEM189UBE2D3UBE2MWWP1PPC
Genes (8): ACTB, ANAPC11, CUL3, FBXW9, PRKN, TP53, UBE2E1, UBE2N

Column: 12964_2022_Article_834.nxml--2
Caption: Firstly, we used PCR array for the human ubiquitination pathway (genes layout in Table **1**)  PCR array genes layoutCUL2FBXW10NEDD8TMEM189UBE2D3UBE2MWWP1PPC
Genes (8): ANAPC2, B2M, COP1, CUL4A, HECW1, UBA1, UBE2E2, UBE2Q1

Column: 12964_2022_Article_834.nxml--3
Caption: Firstly, we used PCR array for the human ubiquitination pathway (genes layout in Table **1**)  PCR array genes layoutCUL2FBXW10NEDD8TMEM189UBE2D3UBE2MWWP1PPC
Genes (7): CUL4B, GAPDH, HECW2, RNF123, UBA2, UBE2E3, UBE2R2

Column: 12964_2022_Article_834.nxml--4
Caption: Firstly, we used PCR array for the human ubiquitination pathway (genes layout in Table **1**)  PCR array genes layoutCUL2FBXW10NEDD8TMEM189UBE2D3UBE2MWWP1PPC
Genes (8): ATG7, CUL5, HERC5, HPRT1, RNF148, UBA3, UBE2G1, UBE2S

Column: 12964_2022_Article_834.nxml--5
Caption: Firstly, we used PCR array for the human ubiquitination pathway (genes layout in Table **1**)  PCR array genes layoutCUL2FBXW10NEDD8TMEM189UBE2D3UBE2MWWP1PPC
Genes (7): BARD1, CUL7, HUWE1, SAE1, UBA5, UBE2G2, UBE2T

Column: 12964_2022_Article_834.nxml--6
Caption: Firstly, we used PCR array for the human ubiquitination pathway (genes layout in Table **1**)  PCR array genes layoutCUL2FBXW10NEDD8TMEM189UBE2D3UBE2MWWP1PPC
Genes (7): BRCA1, CUL9, MARCHF5, SKP1, UBA6, UBE2H, UBE2W

Column: 12964_2022_Article_834.nxml--7
Caption: Firstly, we used PCR array for the human ubiquitination pathway (genes layout in Table **1**)  PCR array genes layoutCUL2FBXW10NEDD8TMEM189UBE2D3UBE2MWWP1PPC
Genes (7): BRCC3, DDB1, MDM2, SKP2, UBE2A, UBE2I, UBE2Z

Column: 12964_2022_Article_834.nxml--8
Caption: Firstly, we used PCR array for the human ubiquitination pathway (genes layout in Table **1**)  PCR array genes layoutCUL2FBXW10NEDD8TMEM189UBE2D3UBE2MWWP1PPC
Genes (7): BTRC, DZIP3, MIB1, SMURF1, UBE2B, UBE2J1, UBE4B

Column: 12964_2022_Article_834.nxml--9
Caption: Firstly, we used PCR array for the human ubiquitination pathway (genes layout in Table **1**)  PCR array genes layoutCUL2FBXW10NEDD8TMEM189UBE2D3UBE2MWWP1PPC
Genes (7): CBL, FBXO3, MOCS3, SMURF2, UBE2C, UBE2J2, UBR1

Column: 12964_2022_Article_834.nxml--10
Caption: Firstly, we used PCR array for the human ubiquitination pathway (genes layout in Table **1**)  PCR array genes layoutCUL2FBXW10NEDD8TMEM189UBE2D3UBE2MWWP1PPC
Genes (6): CDC34, MUL1, STUB1, UBE2D1, UBE2K, UBR2

Column: 12964_2022_Article_834.nxml--11
Caption: Firstly, we used PCR array for the human ubiquitination pathway (genes layout in Table **1**)  PCR array genes layoutCUL2FBXW10NEDD8TMEM189UBE2D3UBE2MWWP1PPC
Genes (6): CUL1, NAE1, SYN1, UBE2D2, UBE2L3, VHL

Column: 12964_2022_Article_834.nxml--12
Caption: Firstly, we used PCR array for the human ubiquitination pathway (genes layout in Table **1**)  PCR array genes layoutCUL2FBXW10NEDD8TMEM189UBE2D3UBE2MWWP1PPC
Genes (7): CUL2, FBXW10, NEDD8, PEDS1, UBE2D3, UBE2M, WWP1
